Paper: PMC9178877 (part 2 of 3)
Source: Rummagene, which extracts columns of genes from supplementary tables. Genes are given as human symbols even where the study used another organism, and not in the table's order.

Column: 12953_2022_193_MOESM2_ESM.csv--Symbol
Caption: Additional file 2
Genes (1394): EEF1B2 POLR2A RPS24 ATP6V1H RCN2 CKAP4 ZMPSTE24 SPCS3 RPL26L1 UQCRQ GRN GEMIN4 ACTN4 PELP1 MT-CO2 HSPA2 CYFIP1 SRC RPS14 LAS1L RFC5 ZNF207 FAM107B MACROH2A1 NDUFA12 NUP188 DDX54 NOC2L PSMD2 CHAMP1 TUBA1C POLR2B IPO7 LBR PSMA6 EXOSC3 EBP ATP5F1B PDHA1 EPB41L1 ATP5MK MTHFD1 GLUD1 FGG DNTTIP2 TBL2 MRPS16 HNRNPLL HSD17B11 DHX8 C4B TMEM214 COPB1 XRCC5 RNPS1 NUP160 MRPL14 ARHGEF1 RPL35 ACAT1 SEC31A ZNF761 TTN AIFM1 RAB7A RBBP4 COPG2 IGF2BP2 ATP12A DDX56 PTPN6 NUP205 EXOSC10 RPS19BP1 NOP58 UBE2M MRPS17 FEN1 UGP2 ARF5 SARS2 PITRM1 MRPL3 NOP14 RAB27A SRRM2 CCDC137 FMR1 DECR1 MRPL9 PSMD3 RNF213 HSP90AB1 PRMT5 IDH3B DHX30 PSMA1 TRA2A TALDO1 HSD17B10 TARDBP NEMF COXFA4 XPOT SRSF2 PCK2 NKRF VDAC2 HCK SMC1A SAMM50 PABPC1 IRF2BP2 ECHS1 ARF4 SEC24C OSTC FAM120A NOP16 DDX3X KRT6A ZFR DYNC1LI1 NIPSNAP2 C3 SMARCA5 VDAC1 PIGU DNAJC11 C5 SPRR2F NDUFA13 RPL35A TLN1 TMEM41B MYBBP1A PPIA CLPTM1 GAPDH ESF1 CFL1 PTGR1 PRPS1 ILF2 GLS RECQL CORO1C HNRNPK MRPS2 RAB11B PSMD8 G6PD RPS16 SFPQ NPM1 FARSA NSUN4 MPHOSPH10 AP3B1 MRPL34 LPGAT1 ACP1 ALYREF EIF3B FBLL1 RPL9 BAZ1A SOAT1 COPA CPOX NIT2 POP4 NDUFS2 PSAT1 MYEF2 SLIRP YBX3 HNRNPA2B1 RPS3A TOP2B MRPS15 ACADVL SEPTIN9 NMT1 ACSL3 NPM3 MDH2 PNPT1 RAB6A RRP1B HSPA6 MT-ATP6 LONP1 DHCR24 CTBP2 TUFM PIGK MSH6 LMCD1 GSTO1 PSMC5 LUC7L2 SNRNP40 ABCF2 STAU1 NIBAN2 VKORC1 NCAM2 HNRNPF UQCRC1 HPGD MRPL33 HNRNPA1 FANCI RPL29 LCLAT1 RAN COTL1 EFTUD2 TEX10 NOL9 RPSA RPS6 HNRNPL MT-CO3 WDR12 KRT2 SGPL1 PPIB NUCLEOLIN TKT MISP TUBB3 ATP6V1C1 SSR4 CIAO1 SCAMP3 RPS26 SBSN KRT8 DIMT1 DHCR7 HSPA9 MRPL19 PSMD14 UBTF H3-7 KIF23 YLPM1 PCM1 USP9X AKR1D1 SQSTM1 PSMD12 HINT2 HMGCS1 FXR1 RPS10 PLAA RPL7L1 DDX51 MRPS9 PTBP1 FAF2 AKR1C3 OPA1 ATP6V0D1 HEATR1 PLS3 KPNA1 SLC3A2 XPO1 NOLC1 ESYT1 ABCC2 TXNRD1 HNRNPUL1 MBOAT7 TRIM21 BMERB1 CCT3 HSD17B4 RPL7A CUL4B ALDH3A2 MRPL41 RRBP1 DDX10 TMED10 S100A8 CTTN KRT16 NDUFA9 MYH9 RPS5 PDHB P4HB S100A10 ZC3H15 SF1 MRPS21 IMP4 MEPCE EFHD2 TWF1 NDUFS1 HADH MACF1 CCT5 WARS1 WDR46 LSM12 SON PFN1 ETFA COX7A2 UBAP2L NOP56 MRPS12 SPR CENPV NLN MOGS MRPS27 MRPL2 MTHFD1L GPATCH4 RPL15 NOC4L EML4 EIF3L GCLC RBM14 SSRP1 TRAM1 EIF2S3 PDCD11 RPL18 RPL21 SEC23A BYSL NCLN ANXA5 RFC1 ELAVL1 ERLIN1 NACA RCC2 RPS4X NONO TUBA1A KRT19 RPL22 EIF4B HDAC2 SF3B1 FXR2 SNIP1 H2AZ2 SEC61B EWSR1 NOL6 PPA2 MTHFD2 NOP53 KRR1 PMPCB RPL26 NDUFC1 EIF3F SMARCD2 RBM12B EIF3I FH PSMA3 PRDX5 DYNC1H1 TRMT6 BCAT2 GNA13 KRT85 CPT1A PHB1 CDIPT CCT8 CTR9 CUL2 EIF2A SPTAN1 DDX52 MRPL35 SART3 SF3B6 CAD EIF3C STAT1 PYGL RPL12 AP1M1 PNN PRPF38B RANGAP1 PCBP1 PRPF3 KDELR2 CMAS NOP2 CAMK2D RPS12 NAXE PTGES3 ATP1A1 FUBP1 GATAD2B EEF1D ALB NIPSNAP1 SLC25A6 RPS2 GNB2 NPEPPS GNAI2 RPS9 CCT7 ATP5F1A PDIA3 EEF1G RBM47 POLDIP3 RHOA ZNF512 LRRC59 HDHD5 LSG1 MAP7 CAPRIN1 SPTBN1 G3BP2 EMD AHSA1 GFM1 GADD45GIP1 ACIN1 CPS1 TRIP13 SLC25A10 ARCN1 PSME3 SUCLG1 XRCC6 MRPL30 GTF3C3 RPL34 DARS2 SRSF9 PSMB2 PRPF40A RPL4 LUC7L3 CSTF3 SRP14 MRPL21 PRPF6 MRPS25 PSMD11 NME4 RAB2A ARPC1B POLR1E NDUFV1 SRSF3 DHX15 IMP3 RPS19 KYNU NARS1 CSE1L PRKDC SEC22B SURF4 ACTN1 MGST1 RPL30 SNRPA1 SDCBP RPL24 ATP5F1C ACO1 SF3B2 CYP51A1 RACK1 FLNA INA PPP2R1A DDX46 GFPT1 ARPC4 CLPTM1L PRDX4 HNRNPH1 SNRPC PUS1 S100A9 DSTN CYP1B1 PSMD13 RBMX FASN SNW1 CNP UTP3 PRKCA IDH3A PRDX6 SRPRB GOT2 ERLIN2 RDH10 MCM5 GRWD1 CEBPZ SLC25A12 MRPL43 IGF2BP1 RPN1 SRSF5 HNRNPD RPS29 ATP6V1A SMAD3 RRAS HNRNPUL2 CNOT1 GMPS YWHAB YBX1 PCNA TRIP12 NUTF2 RPL38 SLC1A5 RNPEP MAP1B EMC1 GEMIN5 DDX1 AIMP2 HK1 RAP1A RAB10 PTCD3 NOC3L CCT2 HRG HNRNPA3 UTP15 UBLCP1 BAZ1B SRRT RBM4 STAT3 SIPA1L3 LIMS1 GCLM RUVBL2 OTUB1 APOA1 PYCR2 SLC25A5 TMEM205 RPL3 CBR1 PIGT RRP9 EIF5A FBL FARSB SERPINH1 H1-4 APMAP MRPS18A BAG6 SSBP1 HSPB1 AK3 CLPX STOM ERH NDUFS7 WDR33 KRT14 XRN2 EEF2 PSMB1 EIF2S1 EIF3E HADHA TUBB2A CCT4 EIF3G AGPAT5 DTYMK ACADSB DNAJA1 IMMT CRIP1 NUP153 MTUS1 POLR2H MRPS22 AKAP8L RFC2 DDX18 ANXA7 EIF4G2 RPL6 RPS13 RAB34 RPL27 BOP1 NAP1L1 DNAJA3 HNRNPDL SNRPD2 MVP PFKP HDLBP MRTO4 HSPA1A ALDH1A1 PHB2 SLTM PABPN1 YARS2 PGK1 EPRS1 TECR ECI1 MYO5A EIF6 POLR2C SPCS2 CTSB BAIAP2L1 MEMO1 RPS8 DLD MRPL15 PRRC2C MTREX SEC11A SLC39A7 CYC1 CAVIN1 TFG GDI2 RPL7 TNPO1 RPF2 SEPTIN7 TBL3 RB1CC1 SCD RPS23 GNB1 FLOT1 SAFB2 PSPC1 TBL1XR1 RCC1 PAFAH1B1 NCOA5 RPL13A SSB HLA-A GTPBP4 RPL10A MYO6 MIPEP ATP6V1B2 RPL36 ACTR3 RSL24D1 BASP1 RUVBL1 RRP12 CTPS1 AHCTF1 RRP1 PRPF8 RHOG DYNLL1 AP3D1 PSMA2 ARL1 PGD PPP2CA CBX3 DDX42 RANBP2 EIF5B NKAPL TMEM126A RPL37A ATP1B1 HCFC1 MYL6 MSH2 KPNB1 SRP72 HSPA5 ECH1 PRPF19 TIMM50 PPP1CB NAA15 CAND1 DSC1 TRMT1L CMSS1 HKDC1 OLA1 SRRM1 LDHB RARS2 NDUFS8 CSNK2A1 HNRNPU TFRC NCEH1 NCKAP1 ILK RAB1A HSP90AA1 CAPZA2 ASNS H1-5 C1QBP MRPS34 ATP1B3 RPL23A GCN1 FAR1 CACYBP PSMB3 TRMT10C ETF1 SF3B3 LAMA5 RPL19 DDOST MYO1C RDH11 CSTF1 TAF15 PHGDH RPL5 EIF3D PTRH2 RPL31 LUZP1 UBE2I UPF1 SHMT2 PPP1CC CLTC RSL1D1 DCAF13 PSMC1 RPS27 RPL32 TJP1 RRP7A PCBP2 STRA6 HACD3 ALDOA RPS3 RARS1 ME2 PRPF4 RPL10 MRPL27 SART1 ACTR1A IARS2 CCDC86 RRS1 RANBP1 TRNT1 DNAJC13 RBBP7 ACLY KPNA2 DDX27 PPP1CA MKI67 AKR1C2 CPSF7 TNFAIP2 U2SURP SYNCRIP RPS7 SUPT5H RRP8 SRPK1 RAB8A SFXN1 RGPD3 STOML2 PHF5A PSMA4 KPRP EIF2AK2 KRI1 XPO5 KRT17 TXN CHD4 PYGB CAPN1 ACAA2 HSD17B12 SPATS2L MRPL4 ETFB PGAM1 RPS15 CDC5L NUP133 NCAPD2 HNRNPH2 RPS17 CLU SEC23IP IDH3G U2AF1 RPS27A TRIM28 ACACA LARP1 CAPZB UBE4A DRG1 ARF6 THOC2 AHNAK2 AGR2 H1-0 ALDH1B1 DCD HLTF WDR36 PRMT1 KHSRP PDIA4 COPB2 LARS1 GPI NGDN DPM1 FGA RPF1 PON1 TAGLN2 BAG2 SLC25A24 MBNL1 RTCB SNRNP200 RAB3B UQCRFS1 MDN1 BOLA2 MRPL38 SNTB2 MRPL22 GSTP1 EEF1A1 ACOT9 MRPL16 DLST HUWE1 ATP5PO MRPS35 TPM3 PUM3 SAFB INF2 NAMPT DNM2 SMC3 DNM1L ADAMTS6 KIDINS220 PRPF31 LMNB1 MRPL20 AARS1 MCM4 MYL12A SDHA TCP1 WDR5 NME1 SMARCA4 SUCLG2 TM9SF3 DHX9 GPX8 LMO7 PPIG LAP3 RAD50 ZNF638 FASTKD4 PABPC4 USP39 ALDH18A1 DHX37 ANXA2 TUBB8 SRP68 NLRX1 CP FUS TFB2M ARPC2 MRPS14 GNL2 ALDH2 BMS1 SLC2A1 H2BC12L MYOF NCCRP1 CSDE1 SLC25A11 YWHAQ DDB2 MYO1B KRT81 TUBB4A TCOF1 PSMA5 RAB8B SRSF6 CCDC59 RPS28 C11orf98 MRPS18B DDX23 ADAR KATNAL2 FKBP4 POP1 KARS1 RBM15 MRPL28 IDH2 PARN SNRNP70 RPL8 BRIX1 PICALM IGF2BP3 EHD1 CLN6 SEPSECS PWP2 S100A4 TMPO HRNR MAP2K1 COQ5 POU4F3 ALDH3A1 CNBP PSMC4 SF3A1 METAP2 CCAR2 FIP1L1 IQGAP1 TRA2B GAR1 SNRPD3 DDX6 STT3B SENP3 PAPSS1 HNRNPAB MCM7 RPS25 SMU1 OAT TOP2A MATR3 FLG2 UQCRC2 DDX31 SLC12A2 UGDH SLC6A6 JUP ACADM PEX13 SNRPN PKM MRPL47 NR0B1 EIF2S2 EHD2 PES1 WDR3 DDX50 APOBEC3C MAP4 H3-3B CSNK1A1 FDPS YWHAG TMCO1 HSPA8 EZR URB1 SLC25A3 RAB5A DMAP1 P4HA1 TSFM TNS3 RAB21 RALY RPS6KA1 RPL14 ABCE1 RPS21 VPS35 SLC25A4 TOMM40 TMTC3 RPS27L PIGN AP2M1 LTA4H AHNAK CCT6A KRT9 ATAD3A UTP11 RO60 MRPS11 RAP2C SURF6 EIF4A1 RPL28 TPI1 FLNB NOL7 DEK MCM2 TMEM97 AHCY GART DIS3 LDHA PNO1 NUP155 MDH1 EIF4E ADAM9 HSPA4 PRDX1 CYP24A1 VASP COA3 MRM3 PRP4K KRAS NUMA1 USP7 MYO19 YWHAZ RPP30 SEPTIN10 HP1BP3 SLC25A1 ATP5PB DSG1 MAGT1 FAU TST NDUFA10 LENG8 NIFK PA2G4 TUBAL3 OGDH GSTK1 SLC7A5 ELMOD2 PDCD6 TM9SF2 BSCL2 KRT10 VRK1 TUBG2 UTP14A NTPCR PYCR1 TARS1 DDX21 DPYSL2 MRPL10 SLC27A2 NOL10 COIL ILF3 SRSF7 MRPL24 UBA2 LYAR SNRPF NFKB2 ATL3 PFN2 ANXA1 KHDRBS1 ARF1 CORO1A NUDC GSPT2 ITPR3 DHX38 UTP18 EIF4G1 KNOP1 ACTR2 SRSF10 AHCYL1 MCM6 GPAT3 TMEM33 UFL1 GBA1 YTHDF2 TUBB CSNK2B ATP2A2 MRPL18 MRPS26 HMGA1 EARS2 KRT18 HADHB CSRP1 AKR1B10 PSMC2 ZC3HAV1 EGFR PHF6 MRPL57 KRT7 IPO4 DERA TUBA4A PTBP3 PAK1IP1 WDR1 AGPS VDAC3 NR3C1 MRPS5 ZNF326 YARS1 GBE1 SNRPA AP1S1 AP2B1 THEM6 NDUFS3 NUP35 KRT5 MIF DDX39A SF3A2 SNU13 WDR77 DKC1 SUCLA2 RNH1 RAB5C PAWR EPHX1 AP1G1 NUP98 SEC61A1 MYO1E PSMC3 AKR1B1 AP2A1 RAB18 TRAP1 CYP2S1 CDS2 PSMB5 REXO4 NIP7 ARL8B WDR75 RPS18 TMX1 PRORP ACSL4 SRSF1 VPS26A F2 MRPL32 PSMD1 BLVRB LRPPRC FLII STRAP MGST3 COPG1 RPS20 RPL17 H2AC4 USO1 DHX57 CSNK2A2 LMAN1 EMC3 ANXA11 DERL1 EPHA2 NSA2 UBA1 RPN2 ADD1 NUP93 CSTF2 YIPF5 U2AF2 AGK MTCH2 NSDHL NUP107 RPL18A CHTOP PON2 IMPDH2 UMPS RPL36A CFAP44 RBMX2 TSLIG3A ESYT2 CPNE3 SNRPD1 ATP5MG RBM34 TSPO CYP4F11 RPS11 PSMB4 S100A6 LLPH ATP2B1 ENO1 ABCF1 GNL3 CAP1 DLAT TARS2 SAP18 MAT2A FADS2 RPL23 NOP10 ACOT13 ABCC1 RIOX1 HINT1 CPSF6 MTA2 CHLSN SND1 EIF4A3 PSIP1 HDAC1 IGK PTDSS1 ANAPC1 GNAS RTRAF UTP20 GANAB IDH1 NQO1 PRDX3 RPL36AL TUBB6 SRP9 KIF5B RAB14 EBNA1BP2 FSCN1 DARS1 DSP ABCD3 LGALS1 FTSJ3 PARP1 ACOT1 JAK1 NSUN2 RAB13 HSPH1 PARP4 PDHX TOMM22 UBR4 PDCD6IP ATP5MF-PTCD1 BTF3 PGAM5 BUB3 RRAS2 UBA52 PC RPL13 VARS1 CLIC1 MRPL44 HSPD1 SLC25A13 DDX24 LASP1 POLRMT SAR1A RPLP0 LYZ SFXN3 PDIA6 ATIC ENO2 H1-10 CAPN2 BCLAF1 RAC2 TOR1AIP1 WASHC4 CS DNAJC10 RCL1 SUPT16H MCM3 MTDH PPAN-P2RY11 PSMA7 FDXR RBM28 DNAJC1 ASPH DDX5 DDX17 LARP4 HNRNPA0 H1-3 CYB5R3 AP2S1 RTN4 UCHL1 TRIM25 DNAJA2 ATP1A3 NSF TOP1 CBX5 CDC42 HNRNPM MDC1 MRPL37 MCU SERBP1 RRP15 CANX LARP7 GDAP1 H4C8 SLC35F6 HNRNPH3

Column: 12953_2022_193_MOESM2_ESM.csv--Alias
Caption: Additional file 2
Genes (1218): PAFAH1B1 ALB RANGAP1 ABCE1 UBE4A NOL6 MRPL34 NMT1 ALYREF EIF3D RPS5 CYP2S1 RPL27 RSL24D1 RAB8B COTL1 SRP72 RAB10 RPL31 KRT9 DLD CCDC86 RPS19 EIF3B MRPL15 MSH6 MCM2 POLRMT MRPL35 RPS19BP1 AKR1B1 DTYMK CYFIP1 ZC3HAV1 APOBEC3C UPF1 GLS PCNA SCD DDX54 CANX RPS10 SSRP1 RBM27 EIF2S1 DDX47 RBM12B MRPL24 RBBP7 LONP1 DDX31 CPT1A KPNB1 G3BP2 CAPRIN1 PARP1 COPA PSMB5 AHSA1 TRAM1 ATP6V1H RPF2 ABCF1 CDC42 SOAT1 CDS2 SDHA GPX8 PABPC1 RBBP4 LIMS1 PTRH2 ALDH3A2 SERBP1 ACOT13 KRT10 MRPS9 PTCD3 LTA4H ANXA7 COX7A2 PCM1 SPCS2 MRPS22 FLNB SRSF7 PSMA5 STAU1 UTP18 ATP1A1 SLC27A2 LSM12 APMAP RPS4X ANXA1 KRT2 DDX42 EPHA2 PSMB4 RTCB MRPL16 RAP2C AKR1B10 UQCRC2 WDR3 UTP3 ACADVL UBTF RARS1 PDHX CAP1 RPN1 DDB2 SLC25A10 BASP1 IDH3A SPCS3 UTP14A SF3A1 BRIX1 NOL9 PNO1 NQO1 CMSS1 ARF5 DSG1 NME4 MOGS MTA2 POLR2C NIPSNAP1 HSPA2 CDC5L MRPL18 UMPS MRPS21 EPRS1 HSD17B10 FASTKD4 EFTUD2 PSMD8 NUP98 RRBP1 RDH11 SRSF1 PRORP MRPS5 PSMD11 RPS12 PFKP RAB21 NOP58 ZC3H15 TMED10 NCCRP1 DDX56 SNRPA1 LAS1L MRPS34 WDR1 TRNT1 PON2 TEX10 RRP8 DDX5 PSMD12 RPL36 ASPH ECH1 RPSA IGF2BP1 PLS3 EARS2 FLNA HSPB1 EIF4B MRPS15 NOP14 YWHAQ ARHGEF1 SPR ATP6V0D1 XPO1 MRPL38 RRP1 AP2M1 COXFA4 AUP1 NOC4L IGF2BP3 DHX9 PTBP1 UTP20 RPS7 IRF2BP2 PSMD14 RANBP1 ILF2 PTPN6 TTN CLPX COPB1 SEPTIN9 PPIG REXO4 MCM7 INA HNRNPUL1 MRPS26 NEMF POP4 ATP12A CHTOP MISP MRPL22 CSNK2A2 NCEH1 HRNR RPS27 ACADSB UBA52 PPIA TUBB4A PNPT1 NDUFS7 RAB13 SLC25A6 UBA2 DKC1 LARS1 TARS1 FBL ERLIN2 ADAMTS6 EIF2AK2 BUB3 ATP5F1C RAB1A SLIRP SIPA1L3 CCDC137 USP7 SRP68 PC POLDIP3 FLII RPL23 MTREX DHX15 MRPL37 CAVIN1 TUBB2A OTUB1 PPP1CC LYAR RAB8A COPB2 TIMM50 RRP15 NCOA5 SNRPD1 COA3 CRIP1 SNRPF RPL30 CLTC TAF15 SLC25A11 UTP15 CHD4 ARL8B DNTTIP2 ADD1 BZW1 RDH10 PSMA4 AP3B1 HDAC1 UBE2I TOP1 TNPO1 RAB5A DDX52 HNRNPA3 MAT2A BAG2 TALDO1 ERLIN1 RPS14 PRSS3 PAWR ATP5MK PHF6 NUP107 ABCD3 DARS2 CIAO1 GDAP1 CLN6 IMP3 HUWE1 VARS1 SERPINH1 YARS2 EWSR1 GOT2 ARPC2 TUBA4A RPL36AL CENPV BMERB1 BAZ1A PSMC5 PEX13 PRPF3 P4HA1 STAT1 EEF2 CACYBP HSPH1 HNRNPH2 PABPN1 ATP5PB RPL29 SNW1 RRAS2 AGR2 STT3A DDOST TWF1 CPSF6 PYCR1 PRMT5 RRP1B CCT5 DDX23 PSAT1 YWHAB RBM14 RPL37A PRP4K RPS13 MRTO4 SF1 NOP16 SFXN3 KRT85 LSG1 TRMT1L NSDHL DHX57 GEMIN4 METAP2 H1-10 NOP2 MRPL27 ATP5PO SUCLG1 GNB2 FXR1 SFPQ KRR1 NCKAP1 CCT7 RPS2 RPS8 PDCD6 ACSL3 EMC3 MYO19 SAP18 ACP1 DERL1 MDH2 XRN2 FXR2 ACAA2 ATP5MG HEATR1 AHNAK2 CAPN1 RSL1D1 SLC67A1 FTSJ3 PHF5A HLTF RPL18 EIF4E SLC2A1 SMARCA5 MRPL3 TMEM97 CKAP4 MRPL20 MRPS14 PTGR1 CTPS1 MRPL47 TMEM205 MDH1 CYP24A1 EIF3G IMP4 KRT19 NDUFA13 GEMIN5 STOML2 GPI EFHD2 RPL34 HRG PUM3 RPL35 SEC23IP TFRC CSRP1 H1-5 COIL CPNE3 DNAJC13 DHX30 PPA2 UQCRFS1 NONO CAMK2D CSNK2B FUBP1 NDUFS1 ITPR3 UTP11 ACTR3 SEC23A GCLM RNPEP NDUFC1 TM9SF2 CSTF1 ATP1B1 DNAJC11 HSPA9 ILF3 NUP153 PLAA EXOSC10 EML4 KRT5 ALDH2 MRPS12 CPOX DEK ELAVL1 VPS26A PPP1CA NOP56 HNRNPAB SAFB FADS2 FLG2 DCAF13 DHCR7 SLC35F6 PYGB FGA MRPL43 GART RRAS CAD MRPS35 TECR RPL17 SURF4 RBM34 CLPTM1L HCFC1 UGP2 PFN2 ZNF638 RPS9 SON ZFR FMR1 EIF6 PCBP1 RPL22 CORO1C ARF4 SRPK1 VASP RBPMS MRPS17 MRPS18A NUCLEOLIN NOLC1 RBMX2 AKR1C3 TMEM41B MCM3 AGK FAR1 UFL1 SNRNP200 MCM4 HNRNPUL2 MTHFD1 NOL10 S100A8 SURF6 DYNC1H1 CSTF3 TMX1 CORO1A SUPT16H RECQL TMTC3 TUBB3 BOP1 FBLL1 HSPD1 PRPF8 RPF1 RAB34 NGDN ENO2 YBX3 AP1M1 SCAMP3 TUBAL3 MIF RPL19 ZMPSTE24 RAD50 DARS1 KNOP1 RNPS1 ACTR1A SNRPC ACTN4 EIF3A SF3A2 TOP2B GTPBP4 EPB41L1 LMO7 DDX39B STT3B MCM6 ANXA11 BLVRB CCT3 RPL27A XPOT RPL13A ESF1 PSPC1 ATL3 PYGL POLR1E RPL5 CYB5R3 RAB3B HNRNPL LCLAT1 RPL35A TARS2 NDUFS2 RPL7A KIDINS220 TRAP1 MTDH XPO5 CTR9 YWHAZ AKAP8 DNAJC1 PSMD2 MYO5A NUTF2 PIGN PTGES3 DRG1 IPO7 TLN1 PNN MRPL2 CUL2 PRPF19 RPL23A CYC1 DDX50 ANAPC1 FAM107B POLR2A FH RPS3 ARPC1B JAK1 ADAR MRPS25 PDCD11 RANBP2 RPN2 PDHB TCP1 LUC7L2 FGG PDCD6IP LARP7 TFB2M PELO HSD17B12 KPRP EXOSC3 EIF3F LMNA LBR EIF2S2 C1QBP S100A6 SLC25A5 RFC2 FAF2 ALDH1B1 HACD3 ETFB BMS1 TXNDC5 RNH1 ESYT2 YWHAG GNL2 GNA13 DDX10 EBNA1BP2 PSMB3 POLR2B DDX51 FASN DIMT1 AIMP2 PSIP1 SMC3 DSP VPS35 MRPL32 HADHB SAMM50 PRDX1 MATR3 PSMA3 AKAP8L MGST1 RPS21 RRP12 PIGU KHDRBS1 CDIPT SART1 MRPS11 DERA MRPL57 H1-0 CCDC59 CLIC1 FANCI CBX3 HNRNPH1 PSMC2 RACK1 ATP6V1C1 P4HB TBL2 NACA AP1S1 YBX1 HKDC1 IDH3G PARP4 CTTN SEC24C SLC39A7 EMD DDX24 PITRM1 SPTBN1 SRRM1 IQGAP1 PTDSS1 TNFAIP2 MKI67 ACAT1 CAND1 PRPF38B WARS1 KARS1 AP3D1 PARN MVP TOMM40 TOR1AIP1 IGF2BP2 MYOF NUP160 ATP6V1A SRSF3 NDUFA12 NCAPD2 SRP9 DIS3 LAMA5 CTSB WDR5 NOP53 LUZP1 NOP10 RFC5 NIFK HDAC2 RUVBL1 APOA1 DCD ALDH18A1 MRM3 RPS15 HK1 BYSL KRT16 NOL7 RALY RPL26 CPS1 AP2S1 SART3 SLC25A12 BAG6 NUP205 GADD45GIP1 RPL28 IDH2 ARF6 ATIC DDX46 SLC6A6 COQ5 VKORC1 NDUFA10 EPHX1 DLST LRRC59 YWHAE SND1 RPS6 GMPS ALDH3A1 RPL7 EIF2B4 AHNAK AHCTF1 BAIAP2L1 VDAC2 PUS1 SRP14 NIPSNAP2 KYNU PRPF4 LYZ SUPT5H RPL8 HMGA1 DNAJC10 UBE2M RPL6 LMCD1 AP1G1 TJP1 RPL4 CSTF2 LASP1 RPS15A CSE1L RNF213 CCAR2 RPL18A ZNF326 PAK1IP1 PHGDH TBL1XR1 IDH3B BSCL2 NLRX1 HNRNPA2B1 NUP93 ACOT9 PGK1 GRN KDELR2 JUP PFN1 NLN SMC1A SENP3 NUP155 EBP RCL1 SSR4 TXNRD1 SFXN1 CNP PELP1 FLOT1 IMMT RPS28 RCC2 RPS24 NFKB2 OAT NIBAN2 GFPT1 CAPZB SLC1A5 XRCC5 UGDH CCT8 PICALM TMCO1 EIF4G1 RPL15 TFG UBR4 SNTB2 SEC61B NPM3 S100A9 HSD17B11 YLPM1 GDI2 ILK ATP2A2 MTUS1 TMEM126A H1-3 PRPF31 NAMPT ADAM9 UBAP2L MRPL10 DHX8 KRT7 RPL3 VDAC1 SLC3A2 PSMA6 AARS1 KATNAL2 NIP7 NAP1L1 MCM5 HDHD5 GCLC LRPPRC SRSF9 MCU PPP2R1A EEF1D CYP51A1 MPRIP NDUFV1 HSD17B4 S100A4 BCLAF1 HINT2 RBM47 OPA1 U2SURP TAGLN2 RRS1 SMARCD2 TST NSF LDHB PCK2 PDIA6 GPATCH4 SLC25A3 VCP SNRNP40 PSMD13 DMAP1 MDC1 STOM DHX37 UQCRC1 KRT17 SEPSECS USP9X SLC25A4 RBM15 MPHOSPH10 NDUFS8 STRA6 KRT18 DDX18 KRT14 TCOF1 RPS17 HDLBP TUBA1C TRIM25 FUBP3 MTHFD1L TRMT6 RCC1 LMAN1 GAPDH PHB2 HNRNPR RPL26L1 CBR1 NDUFA9 WDR46 RRP7A MRPL4 ABCF2 KRT8 ME2 TRIM28 RAB18 SLC12A2 RPL10A RPL10 ABCC2 ATP1A3 PTBP3 RUVBL2 YIPF5 CNOT1 CEBPZ POR MAP7 SLC7A5 PGD FIP1L1 TXN EEF1B2 ECI1 SNRPD2 PSMD3 SF3B3 GBA1 IARS2 MRPL33 PLEC NOP9 GFM1 MRPL44 BCAT2 MAGT1 MRPL30 PRDX3 MACF1 AGPS ATP2B1 SLC25A13 RPP30 SRRT PA2G4 EHD2 MIPEP MRPL19 PON1 YARS1 SEC61A1 MRPL41 RPS29 LMNB1 SNIP1 MYL6 EIF3L YTHDF2 TRIM21 DSC1 MEMO1 SYNCRIP ZNF207 TUFM NOC3L OGDH MRPS18B MEPCE GTF3C3 TRIP12 NR0B1 MRPL9 RB1CC1 HNRNPA0 SSB RAN LPGAT1 ENO1 UBLCP1 THOC2 PYCR2 SLTM MRPS2 PIGT ACACA WDR75 NUMA1 FARSB MYO1C CMAS PABPC4 PSMA2 EMC1 NSUN4 STAT3 FUS SEC11A TBL3 CYP1B1 TNS3 SQOR RPS16 NOC2L FDPS INF2 DPYSL2 BTF3 SQSTM1 WDR12 DNM1L RO60 FAM120A CCT6A AKR1D1 RPS18 MGST3 POP1 DLAT SF3B1 RAB5C PSMC1 HSP90AB1 SRSF10 MACROH2A1 PWP2 DDX17 LGALS1 CCT4 DNAJA3 ETF1 SEC22B VRK1 RPL12 NUP35 NPM1 S100A10 BAZ1B KIF23 NSUN2 LARP1 DDX6 COPG2 NCLN CS SLC25A1 POLR2H VDAC3 RPL32 MYO1B GBE1 CLU PPIB H3-7 SRPRB LARP4 TPI1 ECHS1 THRAP3 C5 ETFA SUCLG2 SBSN MRPS16 TRMT10C SGPL1 MRPL14 TOP2A SNRPD3 SEPTIN10 HADH SLC25A24 WDR33 RPL14 RAC2 CHAMP1 ERH UQCRQ ASNS ARPC4 DNAJA2 PCBP2 WDR36 MSH2 MYO1E RPS27L ACTR2 F2 AK3 CNBP FAU ATP1B3 PSMC3 AHCY MRPL21 PRRC2C HMGCS1 CPSF7 DDX1 EIF5B PRPF40A RPL7L1 MRPS27 MAP1B RBM28 TRIP13 EEF1G IMPDH2 FDXR ACTN1 RRP9 EIF2A AGPAT5 MBOAT7 SARS2 AKR1C2 DPM1 H1-4 RPL21 IGL FKBP4 RPL38 H2BC12L WDR77 MYEF2 ZNF512 CLPTM1 RFC1 GNL3 ELMOD2 PSMD1 TMEM214 PIGK PSMC6 CTBP2 MTHFD2 FSCN1 AIFM1 DDX21 SRRM2 SSBP1 ARL1 SDCBP EIF4A1 XRCC6 USP39 SAFB2 G6PD TSFM NARS1 STRAP RPS20 TSLIG3A RPS3A RAB7A PRKDC PSMC4 FEN1 PSMB1 KPNA2 RPS11 IPO4 RPS23 SMU1 GNB1 THEM6 PRMT1 MRPL28 PSMB2 NUDC MYH9 URB1 SF3B6 RPS25 HP1BP3 PGAM5 NAT10 PRPF6 NUP133 RAB14 TMPO KHSRP PGAM1 RCN2 DDX27 NUP188 DHX38 CP SRC RPL13 MYBBP1A CAPN2 RPL24 MTCH2 U2AF2 TUBB PES1 HADHA DHCR24

Column: 12953_2022_Article_193.nxml--Unnamed_2
Caption: in the three comparisons, namely, LPS-A549 vs. control-A549 (Fig. 4), LPS-A549 vs. IgG-LPS (Fig S**1**)  Top 10 up-or down-regulated proteins ranking by FC in LPS-A549 group vs. control-A549 groupFCaKRT17DLDNCLNMSH2HNRNPH3SCDLASP1COPB2CCDC86SLC1A5RRP1BDPM1GDI2NUP107TLN1WDR36WDR46DHX57GSPT2NFKB2
Genes (20): COPB2 WDR46 NUP107 GSPT2 NCLN MSH2 WDR36 RRP1B SLC1A5 GDI2 DLD DPM1 DHX57 LASP1 TLN1 SCD NFKB2 KRT17 HNRNPH3 CCDC86

Column: 12953_2022_193_MOESM4_ESM.csv--Gene_names
Caption: Additional file 4
Genes (1103): PSMA6 NCEH1 MRPS27 SRSF9 TFB2M EMC3 NAT10 RAB5A MAGT1 S100A6 KRT16 REXO4 IDH3B PDHX RDH11 ACSL3 HSPD1 KARS1 MYO19 MRPL21 SNW1 TCP1 IPO7 AP2S1 FAM107B PARN ALB TMEM97 STRA6 CTR9 RPL9 PFKP AHNAK2 TMTC3 CYP2S1 PARP1 YARS2 MAP7 TUBA1C NUDC CSE1L MRPL44 NAP1L1 NOP10 ACOT13 PDCD6 PABPC4 PDHB ARF6 CAPN2 PIGN ILF2 KRT9 TWF1 FH EIF2A ACOT9 HMGA1 DARS2 NDUFS7 IGF2BP1 MRPL3 UTP15 STAT3 NAXE NUP155 MVP CPS1 CNBP RRP9 RPL38 NCAM2 EFHD2 CRIP1 SRSF7 RPL23 PSIP1 SEC61B PGD RB1CC1 S100A4 ME2 ADD1 SAFB2 LRRC59 EPHA2 EIF2S1 ABCF1 ECHS1 CCDC137 UQCRFS1 RPL35A MYO1E HSP90AB1 NDUFS2 DHX15 CS SLTM RPS10 ARF5 ZNF326 RPL7L1 MIF EML4 RRAS2 PSMB4 AP2M1 TRIM25 KHDRBS1 C1QBP LPGAT1 DDX21 GNL2 LONP1 RPS6 CDC5L MRPS22 SON ALDH1B1 MRPL37 ZC3H15 CSNK2A2 TRMT1L ASPH FARSB SLC25A11 MTUS1 GBE1 TOR1AIP1 ZC3HAV1 IGK TOP1 EEF1D BASP1 ESF1 PSMB2 DDX51 SAMM50 H1-10 LMAN1 PSMD13 DHX9 TRMT6 PSMD1 RPL36AL S100A8 OAT WDR75 ILF3 MTHFD1 DERA PRPF6 PICALM KATNAL2 F2 TAF15 PDIA6 KPRP SPTBN1 BMERB1 DDX52 DHX30 UQCRC2 WDR5 LARP1 HDLBP ATP1A3 PHF5A ARL8B EIF3F BYSL BMS1 HSPH1 KRT8 AHSA1 KDELR2 TRIP13 SEC61A1 TXNRD1 BUB3 SLC6A6 PSMA7 SLC7A5 CPNE3 ATP6V1C1 CPOX MYOF DDX17 POLRMT MRPL16 MRPL33 RPF2 PUS1 PCK2 MRPL14 SARS2 AKR1B10 CCAR2 SNRPD1 APOA1 EMC1 FADS2 CBX3 RPS3 RRS1 GFM1 PDIA3 USP39 DDX23 RPN2 HRNR ERLIN2 SIPA1L3 EGFR XPOT ETF1 GPX8 RPL30 PSMA4 FSCN1 TBL3 DNAJC11 RNF213 MACF1 HSD17B12 RPS2 RBBP7 DKC1 AHCTF1 IGF2BP3 EARS2 NCLN SNRPD2 ATP6V0D1 RAP2C RALY GBA1 TECR CCDC59 FANCI ELMOD2 UTP14A ZMPSTE24 NONO CPT1A SLC25A12 PSMD12 CSTF2 SF3B6 RAB18 HEATR1 SLC39A7 ARHGEF1 NSF SEC23A PSMD11 NCAPD2 DNAJA3 MGST1 DDX31 MYO1B DHCR7 UTP20 CCT3 SRRT SPCS3 CDC42 MTREX U2SURP MRPS2 FIP1L1 NUP93 HKDC1 DNAJC1 PRRC2C NLN DDX6 PLS3 LYAR CENPV TRIM21 HACD3 DSG1 NMT1 RPS23 GANAB WDR36 EWSR1 EBNA1BP2 UBE4A GPATCH4 RAB10 NOP58 H2BC12L PCM1 THOC2 CAVIN1 EMD RRP1 RPS9 GLS PPP2R1A GPI DDX56 STOML2 MRM3 PRPF40A TRIM28 ATP5F1C NUP205 NME4 MRPL2 MEPCE CAP1 GADD45GIP1 GEMIN5 AKR1D1 SRSF1 PRORP CUL2 ACP1 PLEC CPSF7 UBLCP1 RPS19 YBX1 AP3D1 ACTR2 RBMX2 MCM6 YWHAZ MRPS25 MDH2 WARS1 DHX57 NOLC1 CYP51A1 STT3B NFKB2 FXR1 NIFK MTHFD1L POP4 YARS1 PSMC4 IMMT CAPZB MRPL4 RPL28 RO60 EHD2 PRPF19 BOP1 NSUN2 SURF6 RPS29 AKAP8L RPL15 HP1BP3 ENO1 FAU INA SSBP1 H1-4 HNRNPH2 LSM12 PTBP1 EXOSC10 DSC1 VRK1 CLIC1 ACADSB GCLM WDR3 NDUFC1 ENO2 PIGU DYNC1H1 CAPRIN1 DDX27 PHB2 VDAC3 TRAM1 PABPC1 HLTF NUP153 SND1 ACTR1A ATP1B3 RRP7A UBA52 PLAA UGDH PRKDC AGR2 EIF4B MRPL22 TRNT1 FLII RPS12 SNIP1 RCC2 CYP24A1 KPNA2 MRPL41 CNP COQ5 WDR77 RBM15 MRPL35 ABCC2 TXN PNPT1 MRPS11 SERPINH1 WDR12 MCM2 YTHDF2 PNN TUFM MYO1C SFXN3 RPL23A NQO1 SMARCA5 SRSF10 MCM7 DRG1 TNPO1 RECQL RACK1 HINT2 NDUFA12 STAU1 TUBB4A CANX IDH3A PRPF8 YWHAG RRP12 NOP53 RNPEP POLDIP3 RRP1B IMP3 KRT17 DTYMK PSMC5 RFC5 TMEM126A EPB41L1 SURF4 LCLAT1 UBE2M SFXN1 DNAJC10 TMED10 CLN6 WASHC4 NOP16 RPS11 DDX24 EPHX1 DIMT1 ANXA1 EIF3G NUP188 RTCB RPS5 RPL10A MYO5A PON2 PCBP2 DMAP1 TOMM40 H1-0 USP9X HDAC2 YWHAQ RPL29 RPL31 THRAP3 MYL6 SSB LIMS1 C5 SF3B1 CIAO1 GDAP1 ABCD3 VKORC1 TRAP1 SOAT1 CCT6A UPF1 APMAP SSRP1 EIF5B LARS1 MRPS16 NOP56 MYEF2 HRG HCFC1 MTCH2 RFC1 LARP4 ATP5PO EEF2 PRDX3 ETFA SNRPF DPYSL2 MYBBP1A SDHA FEN1 UTP11 AIFM1 NUCLEOLIN THEM6 CPSF6 SF3B3 PCBP1 PSAT1 TIMM50 RPN1 RPS16 FDXR PITRM1 G6PD CAPN1 FUBP1 VDAC2 POP1 PUM3 PAK1IP1 SUPT16H CSTF1 RCL1 UFL1 AHCY ABCF2 SLIRP ADAR MRPS9 MRPL18 RAB8B RPS13 XPO5 CCT4 KPNB1 CSTF3 HADHA CDS2 AP1G1 MIPEP MTA2 PIGK MRPL27 SLC1A5 GNB1 TUBAL3 FAR1 LTA4H FUS PRDX1 SF1 SBSN MCU FAF2 DDOST PTPN6 DHX8 GMPS GEMIN4 MRPS35 PSMC2 ATP2A2 RANGAP1 TUBB2A ARF4 RBBP4 RPL27 SDCBP DHX38 RARS1 RPS3A NUTF2 NSDHL FLNA COTL1 CCT8 NIPSNAP2 DNM1L ARPC2 UGP2 BAG2 RPL4 MRPS18A LMNA SPR MRPS18B MACROH2A1 DIS3 PSMD2 SMC3 MDC1 GNL3 TOP2A MRPS26 PSMD14 NPM3 MRPL43 RAB14 NOL10 GFPT1 RPL6 IMP4 JUP PSMC3 ALDH18A1 PEX13 LARP7 ACADVL COPG2 XRN2 MGST3 SNRPD3 ZFR CCDC86 EXOSC3 HMGCS1 ATP12A SUCLG1 LAS1L ACAA2 ARPC1B MBOAT7 ECH1 MRPS12 MTHFD2 CLU LMNB1 MRPL32 SCD ATP6V1A SCAMP3 MRPL28 FASTKD4 RPS28 RRP15 PC PSMC1 CTPS1 OPA1 CCT7 ATL3 ANAPC1 FBL CAMK2D PSMB3 LASP1 SPCS2 CMAS RPL13 NSUN4 DERL1 AARS1 NUP133 SLC25A24 TRIP12 EIF4E ATP2B1 NOC3L NCOA5 GRN COIL SRRM1 LUZP1 RSL1D1 SEC24C SART1 JAK1 SUCLG2 PPP1CC ESYT2 MSH2 NDUFS1 EIF3E HNRNPL NOL7 TEX10 FMR1 RPS15 DDX18 RCN2 SGPL1 U2AF1 SF3A1 GTF3C3 MRPL38 KRR1 RPL26L1 MKI67 PAFAH1B1 KIDINS220 SLC25A4 DDX46 UTP3 NDUFV1 ERH GTPBP4 CHTOP SAFB PRMT5 NOP14 RPL19 NCCRP1 PPA2 COX7A2 AP1S1 SFPQ NDUFA13 PARP4 DLST RPP30 RPL32 MRPS34 CLTC POLR2C SRP68 XPO1 ATP5MK SRC PSMD3 CYB5R3 UTP18 SLC3A2 POLR2H NARS1 PRPF4 RPL22 UBAP2L PCNA SRP9 NOP2 SLC25A10 CLPTM1 CORO1A RBM12B S100A9 IRF2BP2 RPL34 DLD TUBA4A HNRNPH1 CHAMP1 CDIPT NOL6 SSR4 INF2 KRT5 ZNF638 AKR1C2 NUP107 TM9SF2 TMEM41B PTRH2 PSMA5 UBTF NEMF GNB2 KRT7 RPS18 NR0B1 CKAP4 AKR1B1 RFC2 ITPR3 MRPS15 METAP2 FLOT1 IARS2 RNH1 BCAT2 CAD G3BP2 EIF2S2 HDHD5 LMCD1 TMPO PON1 KRT10 MCM5 KNOP1 LRPPRC NOC4L STAT1 NDUFA9 MPHOSPH10 TNFAIP2 RPL5 AK3 HNRNPAB DPM1 AKR1C3 NGDN RAB5C MYO6 SEC23IP BAZ1A TALDO1 PSMB1 RPL8 AGPS SNRNP200 ELAVL1 NUP98 RPS25 TFRC PYGL RRP8 PSMA3 SLC25A6 RAB34 CYP1B1 H1-5 EIF2AK2 MRPL10 CORO1C LDHB CYC1 SNU13 SUPT5H PWP2 COXFA4 VPS26A GDI2 CEBPZ RAB7A NDUFA10 DEK H1-3 RPS21 SRPRB ANXA7 KRT18 ALDH2 TTN KRT85 UBE2I SLC25A5 PFN2 CBR1 NCKAP1 NPM1 RPS14 COPA ACTR3 EEF1B2 PES1 SYNCRIP HSD17B11 RRBP1 UBR4 NOL9 ACAT1 FAM120A EIF3L ATP5MG TBL2 POLR1E LGALS1 SAP18 GART UQCRQ RPS24 CACYBP TAGLN2 RPS7 MRPL30 GOT2 RAB3B TLN1 DNAJA2 TMCO1 DHX37 MISP IGL NIPSNAP1 EIF6 PNO1 SLC2A1 NUP160 IDH2 YIPF5 LYZ PTDSS1 ATP1B1 TMEM214 SEPSECS TARS1 FKBP4 MRPL47 RPS27L ETFB ACTN1 EIF4A1 RAC2 KRT19 FDPS PTCD3 FTSJ3 PRPF38B COPB2 MRPS14 U2AF2 STOM RPL7 TUBB6 LENG8 SLC25A3 RAB21 SNRPC IMPDH2 MRPL24 SMU1 OGDH NLRX1 HK1 POLR2B CAND1 MRPS5 PSPC1 RRAS ALYREF ALDH3A1 HSD17B10 PYGB DLAT MCM4 RPL18A GCLC PFN1 CNOT1 FGA SEC22B SNRPA1 KIF23 MAT2A HSPA2 ACTN4 LUC7L2 RPL36 RPS8 RBM14 ANXA11 XRCC5 LBR SART3 RBM34 RUVBL2 DNTTIP2 WDR33 HNRNPA3 DDX10 SLC25A1 VDAC1 KRT2 MTDH SF3A2 RPS4X FXR2 TUBB8 ADAMTS6 SLC12A2 DDX42 PIGT HSD17B4 RANBP1 FBLL1 LMO7 PGAM5 CP UQCRC1 KHSRP ARL1 ATP6V1H RDH10 RPL18 HDAC1 RBM28 TSLIG3A HUWE1 ADAM9 BTF3 DDX54 NIP7 HADH RAB1A LAMA5 PDCD11 CHD4 TSFM MRPL20 UMPS IPO4 VASP DNAJC13 EIF3I PRP4K EPRS1 NOC2L RPL10 PAWR MRPS21 COPB1 CTSB FASN DDX1 TOP2B BCLAF1 TST POLR2A BAZ1B PRPF31 RPS20 PTGES3 AP3B1 MEMO1 NUP35 RPL21 PRPF3 SNTB2 MRPL19 AHNAK SLC25A13 PA2G4 P4HA1 STRAP KYNU GNA13 RCC1 RTRAF HNRNPA0 PHF6 DDB2 PABPN1 TARS2 RPL37A RAD50 MRPL9 ATP1A1 RPS17 RAN NDUFS8 ASNS APOBEC3C TMX1 MRPL34 ABCE1 PSMA2 LSG1 DCAF13 EEF1G RUVBL1 RPS19BP1 URB1 TRMT10C MRPL15 SRP14 BAIAP2L1 SLC27A2 ZNF512 VARS1 EBP UBA2 PPIG CTBP2 AP1M1 TUBB3 DCD RAB8A AGPAT5 SMARCD2 FLG2 EIF3D MYH9 IGF2BP2 S100A10 KRT14 RPL14 DARS1 PELP1 SRPK1 H3-7 CLPTM1L XRCC6 HADHB USP7 RPF1 PSMB5 P4HB
